Paper: PMC6547541 (part 9 of 20)
Source: Rummagene, which extracts columns of genes from supplementary tables. Genes are given as human symbols even where the study used another organism, and not in the table's order.

Column: 13059_2019_1713_MOESM2_ESM.xlsx-Eig_DN-Unnamed_22
Caption: regulatory changes that are invisible to current analytical approaches. Thus, we generated healthy and T**2**  MSigDB enrichments for gene sets with altered centrality. (XLSX 14300 kb)
Genes (267): SLC41A1, NRG4, LYN, DLG3, GPRC5A, UBA7, CC2D1A, RHOU, NHSL3, TCF3, TNFRSF10B, RGL4, SGK1, EDN1, IL15RA, MLEC, GSTA3, CDH1, TPD52L1, SP110, CPM, GJB1, SERPINA4, RAF1, WDR77, CLCF1, SLC19A1, CHRNA7, PLA2G1B, EZH2, GULP1, MAPK6, SECTM1, SPRY1, NEDD4L, ZBTB16, OTX1, JUN, IL1R2, ENC1, SAMHD1, EPHB4, HAMP, FBP1, RELB, FZD5, POLE4, GPC1, MMP14, NME2, SPTBN5, FOXC1, CRY2, SH2D4A, STK17A, TRIM5, ITPRID2, PRSS16, GNG2, RBM38, CFI, BICDL2, PYGL, SERPINB1, RTN4R, FOSL2, KCNQ1, IL32, TK1, SLC25A15, SLC9A1, DPP3, PMEL, HUNK, MYO1C, PLA2G10, SEMA4G, NFKB2, MPST, TP53I11, FDXR, DAZAP1, GYS1, SHANK2, CXCL2, DNMBP, UBD, SMAD1, HPD, POU2AF1, HTR3A, TRABD, F2RL1, LMO4, RBPJ, CEBPA, OVOL1, LTF, IQGAP2, CREB3L1, NFE2L3, TM4SF1, DAG1, ITGB6, TMEM102, RNASE1, TNNI2, EPN3, SKA3, LARGE1, IDE, NR5A2, TCEA3, LSR, DDX11, TMPRSS2, GSTA2, RHOD, MICA, MPV17L, MACC1, YAP1, RNF144B, ODAM, SIPA1, SMAD6, SLC25A37, HMGA1, SMARCD2, GFUS, NET1, GALNT7, PROX1, SMPDL3B, C3, TNFRSF10A, SERPINA3, MYBBP1A, GALM, DUSP22, RIPK3, POLD1, SLC22A23, TPBG, ZYX, MGLL, LAMP3, REEP6, FA2H, CES2, ERBB3, TBC1D16, SNX33, RAB27B, NOL6, HCFC1, LRG1, GPRC5C, NPAS2, NFATC1, EPHA1, TRPM4, GDF15, KLF4, DOK7, TSKU, NINJ1, HLA-DMA, TANC1, RPS6KB2, H1-0, CCN1, OSBPL3, VTN, EHD4, ZNF444, NGEF, TP53I3, ORAI1, MUC1, TCIRG1, SMAGP, PHETA1, OCLN, TPST2, MICALL1, TRIM45, KANK2, ERVMER34-1, H6PD, ONECUT1, DUSP16, OASL, DOCK5, SEL1L3, SH2D3A, SRPK1, RAB11FIP4, PIP5K1B, EIF2AK3, FMO5, POLR2H, TMEM97, TLR3, ZMIZ2, MGAT5, TGIF2, GPR160, METRNL, MET, EGFR, LRRK1, NDOR1, PIWIL4, IGSF9, PSMB10, HES6, LGR4, MTR, PHYHD1, TRAF4, PPARD, PDP1, IL27RA, KLF6, WWC1, RRAD, PRDM16, HOMER3, CILK1, ZNF704, NEDD4, TC2N, MOCOS, GPT, CA12, TST, MERTK, TJP1, SLC22A9, RETSAT, LRRN1, ITGA6, SAV1, ZFP36L1, SGSH, PSTPIP2, POLD4, CTSE, TARBP2, RASEF, PIEZO1, SLC35E1, SP100, ITPKA, E2F1, DUSP4, RBPMS2, PTPN14, SMO, TRAF7, DNASE1, SLC26A9, IRF5, DECR2, RIMS3, MICB

Column: 13059_2019_1713_MOESM2_ESM.xlsx-Eig_DN-Unnamed_23
Caption: regulatory changes that are invisible to current analytical approaches. Thus, we generated healthy and T**2**  MSigDB enrichments for gene sets with altered centrality. (XLSX 14300 kb)
Genes (260): DDX43, CYP3A5, SP110, NR5A2, HTR3A, KCNQ1, MTR, ZMIZ2, LAMP3, MSRA, YDJC, ERBB3, KIF1C, EPHA1, F2RL1, HDAC11, SGK1, TMEM97, ITPRID2, E2F1, PLA2G10, TM4SF1, TMEM102, ZBTB16, IRF5, TET3, MAPK6, TRPM4, DUSP22, RAB11FIP4, GATC, LYN, NEDD4, PYGL, LGR4, TP53I11, FA2H, SERPINA4, OVOL1, HMGA1, TCIRG1, PSMB10, TRIM31, NRG4, SIPA1, RNASE1, GPRC5C, PROX1, WDR77, IDE, CILK1, SMAD6, ITGA6, E2F3, MCCC1, LGALS2, LMO4, SLC16A7, METRNL, FDXR, ITPKA, RELB, GDF15, UGT1A6, CTNND1, CD24, NFE2L3, DLG3, SAV1, ZNF598, LARGE1, MET, SLC22A9, CHRNA7, SMAGP, LTF, PACS1, JUN, OSBPL3, GPR160, PRR15, OASL, SMAD1, RAB27B, IL1R2, POLR2H, MICB, GJB1, SHANK2, RTN4R, PPRC1, TLR3, IL32, TST, MUC1, CRY2, ZNF710, TCF3, IQSEC2, RPS6KB2, MGAT5, RNF144B, ZNF704, SNX33, SPTBN5, H6PD, MICALL1, OTUD7B, MARVELD3, GALM, NPAS2, SERPINA3, FBP1, KANK2, SEL1L3, OTC, OCLN, SECTM1, TK1, SLC26A9, RRAD, EGFR, SLC25A15, TSKU, PIP5K1B, EDN1, SH2D3A, KCNK15, SGSH, SEMA4G, KLF4, NFKB2, MYZAP, TNFRSF10B, EZH2, VTN, SMARCD2, UBD, TPST2, CCDC69, TGIF2, MMP14, POLD1, GPC1, POU2AF1, CLCF1, SP100, PALM3, FOXC1, WWC1, TTC7A, PPARD, PLEK2, KLF6, NINJ1, IL15RA, HOMER3, RAF1, TNNI2, NDOR1, VWA2, MYBBP1A, GNG2, HUNK, HLA-DMA, NGEF, FAM107B, MYO1C, PDP1, TMPRSS2, CXCL2, ORAI1, SMO, IGSF9, NET1, MICA, TP53I3, GULP1, EPN3, TJP1, FBXO25, RHOU, PRDM16, PTPN14, H1-0, SPRY1, DOCK5, RIMS3, SLC41A1, YAP1, CCN1, LRG1, CHMP4C, PIEZO1, UBE2U, MGLL, NFATC1, ZFP36L1, NHSL3, TCIM, PLA2G1B, ODAM, TNFRSF10A, IQGAP2, TARBP2, CA9, CYBA, ONECUT1, ZNF215, TC2N, ZFHX3, ENC1, NEDD4L, HAMP, GPRC5A, SMPDL3B, RIPK3, EIF2AK3, ESRP2, SLC22A23, OSMR, REEP6, TANC1, SRPK1, GSTA2, TPD52L1, RBPJ, SLC19A1, TBC1D16, ITGB6, SERPINB1, SAMHD1, POLD4, LRRK1, SLC9A1, SKA3, PAQR7, FOSL2, MERTK, SLC25A37, OTX1, PLBD1, RHOD, EIF4G1, CTDSP1, ZYX, FZD5, SMARCD1, GYS1, SPATA13, EHD4, DIAPH1, TPBG, DDX11, MACC1, TRAF4, GFUS, RASGRP3, NOSTRIN, LSR

Column: 13059_2019_1713_MOESM2_ESM.xlsx-Eig_DN-Unnamed_24
Caption: regulatory changes that are invisible to current analytical approaches. Thus, we generated healthy and T**2**  MSigDB enrichments for gene sets with altered centrality. (XLSX 14300 kb)
Genes (246): PAQR7, EXOSC5, SERPINA4, KIF1C, PPRC1, TK1, RELB, HHLA2, PLEKHN1, MACC1, E2F3, PDP1, RBM38, DNASE1, IL27RA, RHOD, FOXC1, OSMR, FAM107B, KLF4, PROX1, SLC22A9, TM4SF1, ODAM, NET1, SLC16A7, NRG4, E2F1, SLC26A9, SHANK2, IL1R2, LNX2, F2RL1, MPST, ENTPD8, SLC25A37, TBC1D16, TST, SLC35E1, NGEF, TRPM4, UBE2U, MTR, ITPKA, ZFP36L1, GFUS, ZFHX3, VTN, POLR2H, SGK1, PBLD, SMO, OTUD7B, TRAF7, PIWIL4, NME2, HDAC11, CTSE, EZH2, RBPJ, SMAD6, ERBB3, NOL6, RASGRP3, OVOL1, PRKCSH, LRRN1, STK17A, SERPINA3, YAP1, HTR3A, GALNT7, RAB27B, UBA7, IL32, NDOR1, TCIRG1, PLA2G1B, OGFRL1, DOK7, CYBA, HAMP, WWC1, DDX11, SMARCD1, GPR160, EIF4G1, H1-0, SEL1L3, NEDD4, MSRA, FBP1, RRAD, TJP1, MARVELD3, TNFRSF10B, PLBD1, TNFRSF10A, RAB11FIP4, TARBP2, TMPRSS2, LAMP3, RHOU, TP53I3, MERTK, OCLN, FGFRL1, CCN1, MET, NEDD4L, TRIM5, GPC1, PRR15, MYO1C, OTC, UBD, ZBTB16, CILK1, MYBBP1A, TPD52L1, PLEK2, SLC25A15, MGLL, SLC19A1, SMAGP, TPBG, SIPA1, ITPRID2, SULT1A2, TMEM97, FZD5, KCNQ1, KLRF1, NPAS2, RTN4R, GSTA2, RETSAT, POLD1, SMPDL3B, OASL, GDF15, IQGAP2, CBLC, CEBPA, RNF144B, DIAPH1, GJB1, ZYX, SPRY1, SLC22A23, SAMHD1, PHETA1, H6PD, MICB, PSMB10, ONECUT1, FRMD8, HPD, HMGA1, LRG1, SLC41A1, LTF, FMO5, MLEC, GPRC5C, TRAF4, SMARCD2, PIEZO1, ITGA6, ZNF710, CLCF1, TGIF2, ENC1, NFKB2, DUSP22, SNX33, CCNO, TTC7A, TC2N, RPS6KB2, SMAD1, TLR3, ZNF598, DLG3, GPRC5A, EPHB4, GSTA1, OSBPL3, DUSP16, CYP3A5, ESRP2, RIPK3, ITGB6, LYN, SEMA4G, PPM1J, POLD4, CFB, TCF3, REEP6, LMO4, EIF2AK3, SLC9A1, HCFC1, PPARD, PTPRH, SAV1, TSKU, MUC1, LARGE1, MKNK1, SERPINB1, MAPK6, NR5A2, MMP14, NINJ1, JUN, EGFR, RIMS3, SGSH, WDR77, ZNF444, LRRK1, PLA2G10, PSTPIP2, SH2D4A, SP100, POLE4, IL15RA, SPTBN5, DNMBP, SRPK1, IL17RE, ZNF704, EDN1, HOMER3, KLF6, TPST2, TRIM31, PACS1, RAF1, SPATA13, MPV17L, CXCL2, SP110, FDXR

Column: 13059_2019_1713_MOESM2_ESM.xlsx-Eig_DN-Unnamed_25
Caption: regulatory changes that are invisible to current analytical approaches. Thus, we generated healthy and T**2**  MSigDB enrichments for gene sets with altered centrality. (XLSX 14300 kb)
Genes (239): EZH2, PBLD, PPM1J, MPV17L, WDR77, SKA3, TLR3, GPRC5C, ITGB6, FZD5, SLC35E1, PSMB10, USP54, SGK1, REEP6, E2F1, PLA2G1B, LSR, DUSP4, PHYHD1, HLA-DMA, OGFRL1, TCF3, TGIF2, CCN1, CFI, SLC22A23, TMPRSS2, GNG2, PAQR7, GULP1, ZYX, TTC7A, KIF1C, SPRY1, TRABD, TRIM31, PLA2G10, SMARCD2, SAV1, ITPKA, RNASE1, LGALS2, IQGAP2, PYGL, TM4SF1, PACS1, SHANK2, RELB, TANC1, SLC9A1, RASEF, SGSH, EIF2AK3, TC2N, TST, IGSF9, TSKU, SIPA1, SLC22A9, TK1, SLC26A9, LYN, GALNT6, NEDD4, SMAGP, TRIM45, PMEL, PLEK2, NOSTRIN, DUSP22, GFUS, MGLL, MERTK, OSMR, KANK2, POLD1, KLF6, FOSL2, SAMHD1, MKNK1, RASGRP3, HPD, LRRK1, TRPM4, RAF1, F2RL1, EGFR, TRAF7, NEDD4L, CILK1, YAP1, OVOL1, POLD4, IL32, DOCK5, MPST, ITGA6, ENC1, SRPK1, SERPINA4, SH2D3A, SPATA13, DNMBP, ZMIZ2, HCFC1, FA2H, CYBA, ERBB3, DAG1, GPC1, LGR4, GPT, TNFRSF10B, CES2, MUC1, GJB1, TCIRG1, POLE4, RNF144B, NFKB2, SNX33, ITPRID2, MYO1C, RPS6KB2, ZNF598, RHOD, EHD4, PRDM16, PLBD1, PROX1, MLEC, TP53I3, RIMS3, FBXO25, HMGA1, ZNF444, HTR3A, NUDT8, TET3, FOXC1, KLF4, RETSAT, GPRC5A, PDP1, PIEZO1, PSTPIP2, MICA, RRAD, SMAD1, SMAD6, MET, ZFHX3, CYP3A5, KCNQ1, IDE, EPHA1, RTN4R, SMO, OTX1, SLC25A37, DLG3, ZFP36L1, OSBPL3, TPD52L1, RBPJ, NME2, NPAS2, MAPK6, TRIM5, E2F3, MTR, NFE2L3, VTN, RIPK3, NET1, SLC19A1, MSRA, CC2D1A, TMC7, STK17A, ONECUT1, NDOR1, EXOSC5, SMPDL3B, WWC1, RHOU, PTPN14, VWA2, CRY2, NR5A2, PPRC1, SP110, OASL, UBD, DIAPH1, SP100, NOL6, SPTBN5, RBM38, LAMP3, TBC1D16, SLC25A15, LMO4, RAB27B, LTF, GDF15, DECR2, OCLN, TRAF4, TMCO4, JUN, FBP1, HES6, MGAT5, PPARD, IL27RA, MICALL1, OTUD7B, ZBTB16, MARVELD3, FMO5, H1-0, EDN1, ODAM, SERPINA3, SLC16A7, IL1R2, IL15RA, RAB11FIP4, HAMP, TCEA3, HDAC11, TPBG, SERPINB1, SEL1L3, TARBP2, TMEM97, OTC

Column: 13059_2019_1713_MOESM2_ESM.xlsx-Eig_DN-Unnamed_26
Caption: regulatory changes that are invisible to current analytical approaches. Thus, we generated healthy and T**2**  MSigDB enrichments for gene sets with altered centrality. (XLSX 14300 kb)
Genes (228): MYBBP1A, IL1R2, POLD1, RHOD, IL32, SGK1, RETSAT, MICALL1, TK1, F2RL1, NR5A2, SPTBN5, CNN2, UBE2U, ZYX, EZH2, ONECUT1, MOCOS, GSTA1, IL27RA, REEP6, TRPM4, RNF144B, RASGRP3, TNFRSF10B, ZFP36L1, PIWIL4, SMAD6, ZNF444, TARBP2, NFKB2, LRRN1, USP54, SLC9A1, OSBPL3, SLC26A9, LARGE1, SLC25A15, MPST, FAM107B, PRKCSH, PTPN14, TMEM97, TRABD, LRG1, WWC1, SMAD1, MET, SEMA4G, IQGAP2, PLBD1, DAG1, LRRK1, OCLN, EIF2AK3, MGLL, YAP1, EPN3, TPBG, TGIF2, TMPRSS2, KLF4, OSMR, HAMP, RBM38, TBC1D16, SLC25A37, TSKU, TNNI2, RAB27B, DUSP22, SPRY1, SMO, SMAGP, PIEZO1, HPD, TC2N, MSRA, PDP1, LTF, RELB, IDE, FBXO25, DOCK5, RTN4R, SERPINB1, LGR4, TRAF7, MUC1, CHRNA7, NGEF, FOXC1, RBPJ, NOSTRIN, PSMB10, UGT1A6, SNX33, KLF6, EHD4, POLR2H, FBP1, DUSP4, RNASE1, ZFHX3, MARVELD3, SRPK1, UBA7, CILK1, DOK7, OTX1, PLEK2, EXOSC5, TRIM45, FMO5, TRIM5, SGSH, EDN1, SMARCD2, TPD52L1, TJP1, ZBTB16, TCEA3, RIMS3, ZNF704, TANC1, STK17A, HOMER3, RRAD, NFE2L3, ITGA6, SLC22A23, EPHB4, MPV17L, PRR15, NEDD4, POU2AF1, GALNT6, PROX1, CTDSP1, TCIRG1, H6PD, PRDM16, NOL6, SIPA1, LGALS2, DNASE1, ERBB3, PMEL, SAMHD1, EGFR, SH2D4A, NUDT8, NFATC1, NEDD4L, JUN, SMPDL3B, GFUS, EIF4G1, SLC19A1, ORAI1, NPAS2, NET1, HTR3A, MMP14, UBD, DAZAP1, RHOU, CD24, LMO4, TRIM31, SHANK2, SAV1, NDOR1, EPHA1, MAPK6, SP100, SLC41A1, DLG3, OVOL1, PPARD, OTUD7B, PLA2G10, GPRC5C, HMGA1, HDAC11, FRMD8, RIPK3, H1-0, PLA2G1B, OASL, POLD4, SULT1A2, GPRC5A, MICB, GNG2, IGSF9, RAB11FIP4, FDXR, ITPKA, HLA-DMA, KCNQ1, MTR, GALNT7, GPC1, LNX2, SH2D3A, TCF3, MERTK, IQSEC2, PRSS16, E2F1, NRG4, MLEC, TLR3, RAF1, PACS1, SLC16A7, FZD5, TM4SF1, NME2, LYN, OTC, VTN, WDR77, MICA, IRF5, SLC22A9, TRAF4

Column: 13059_2019_1713_MOESM2_ESM.xlsx-Eig_DN-Unnamed_27
Caption: regulatory changes that are invisible to current analytical approaches. Thus, we generated healthy and T**2**  MSigDB enrichments for gene sets with altered centrality. (XLSX 14300 kb)
Genes (217): YAP1, GPRC5A, FBP1, OTUD7B, TMEM97, PSTPIP2, ITPKA, TRIM31, KLRF1, SAV1, ENTPD8, MYO1C, SAMHD1, PTPN14, KLF6, MCCC1, SEL1L3, ZBTB16, GALNT6, CHRNA7, NOL6, OCLN, HOMER3, PROX1, MARVELD3, MMP14, HCFC1, PIWIL4, SLC41A1, GALM, NPAS2, ZBTB7B, KANK2, GSTA2, TCF3, TNFRSF10A, SHANK2, IQSEC2, SPTBN5, PRKCSH, RAB27B, GALNT7, UBD, ZFP36L1, NEDD4L, GULP1, TSKU, SLC25A37, RBPJ, E2F1, CLCF1, TPST2, RHOD, POLR2H, SMO, SMARCD1, PDP1, LAMP3, FOXC1, JUN, SEMA4G, UBA7, OSMR, SP110, TST, SLC9A1, PRR15, NFE2L3, TCEA3, SRPK1, RIPK3, ITPRID2, ITGA6, MPV17L, UGT1A6, EIF2AK3, TM4SF1, NRG4, EHD4, ZNF710, F2RL1, IL17RE, PTPRH, ORAI1, OSBPL3, TRAF4, SLC25A15, TANC1, SPRY1, TNNI2, SECTM1, LTF, TK1, GFUS, IL27RA, MAPK6, EIF4G1, MUC1, PLA2G1B, EPHA1, ITGB6, SIPA1, LYN, OGFRL1, MKNK1, POLE4, TLR3, FZD5, CRY2, IL15RA, IRF5, TC2N, LRRK1, LSR, REEP6, OTX1, PIP5K1B, PPARD, MET, NFATC1, SGK1, TPD52L1, MYBBP1A, PRDM16, NGEF, TARBP2, MICA, PMEL, LRG1, FOSL2, SMPDL3B, SMARCD2, KCNQ1, RPS6KB2, PPM1J, TTC7A, EZH2, RELB, LMO4, NINJ1, MSRA, PYGL, TMPRSS2, KLF4, TET3, POLD4, TRABD, DUSP22, SERPINA3, MICB, GPC1, NEDD4, RNF144B, VTN, TJP1, ODAM, NET1, MICALL1, GDF15, PLA2G10, PALM3, HUNK, SMAD6, POLD1, FMO5, GJB1, IDE, ONECUT1, STK17A, ERBB3, GNG2, TCIRG1, SMAGP, PSMB10, NFKB2, SLC22A23, SERPINB1, TRAF7, RBM38, EGFR, SLC26A9, SP100, PLBD1, METRNL, OVOL1, TRPM4, TRIM5, TNFRSF10B, EDN1, ZNF215, ZYX, HTR3A, E2F3, WWC1, WDR77, IQGAP2, ZFHX3, POU2AF1, IGSF9, RNASE1, SMAD1, CCN1, HLA-DMA, RAF1, SLC16A7, NDOR1, CILK1, ZNF311, MERTK, HMGA1, MPST, ZNF704, PAQR7, RASEF, TGIF2, RETSAT, TMC7

Column: 13059_2019_1713_MOESM2_ESM.xlsx-Eig_DN-Unnamed_28
Caption: regulatory changes that are invisible to current analytical approaches. Thus, we generated healthy and T**2**  MSigDB enrichments for gene sets with altered centrality. (XLSX 14300 kb)
Genes (208): SP100, SNX33, SKA3, PTPN14, EIF2AK3, NFATC1, METRNL, CLCF1, LRRK1, IQGAP2, GSTA3, MKNK1, TMEM102, ITGA6, RASGRP3, SLC26A9, ZFHX3, MLEC, RIPK3, GSTA2, STK17A, PDP1, TNFRSF10A, TBC1D16, SECTM1, NUDT8, TMCO4, SEMA4G, ERBB3, SLC9A1, ENTPD8, UBE2U, ODAM, OVOL1, SMAD6, SAV1, CXCL2, MGLL, TST, TC2N, POLE4, HTR3A, NGEF, SERPINA4, NR5A2, CILK1, KCNK15, GPRC5C, NFE2L3, ZBTB16, PRKCSH, MUC1, FZD5, IDE, POLD4, NINJ1, MICA, MYO1C, FBP1, EGFR, MACC1, F2RL1, SIPA1, KLF6, OTC, SMO, OASL, RIMS3, DAG1, MTR, MICB, PSMB10, SPATA13, IL1R2, TLR3, RHOD, WWC1, YDJC, PLEKHN1, LSR, TMEM97, GPT, GNG2, TCEA3, PRR15, HMGA1, ENC1, IL32, OTUD7B, PROX1, PIP5K1B, ORAI1, NFKB2, TRAF4, FOXC1, TCF3, SLC35E1, NET1, PRSS16, VTN, MET, EDN1, SAMHD1, RHOU, YAP1, GPC1, SMARCD2, MPV17L, MERTK, RNF144B, NME2, SLC19A1, TP53I3, PLA2G1B, TCIRG1, SHANK2, TTC7A, UBA7, JUN, NEDD4, GPR160, POLD1, PYGL, SULT1A2, ZYX, MICALL1, TSKU, LGR4, HAMP, FMO5, TRPM4, OSBPL3, EIF4G1, PLEK2, SERPINB1, SLC41A1, UBD, MOCOS, RELB, PPARD, LRRN1, EPN3, SERPINA3, SMAGP, PLA2G10, ZMIZ2, GDF15, RBPJ, IL17RE, EPHA1, POLR2H, PBLD, TRIM5, MAPK6, KIF1C, SLC22A23, TMPRSS2, TET3, DUSP22, TRAF7, SLC25A15, PPRC1, ESRP2, ZNF704, TNFRSF10B, ZFP36L1, TGIF2, KLF4, TPST2, NEDD4L, SP110, KANK2, NRG4, IL27RA, RRAD, SMPDL3B, LAMP3, RASEF, MYBBP1A, REEP6, GJB1, ITPRID2, SRPK1, TM4SF1, SLC25A37, GPRC5A, SGK1, TRIM45, MMP14, HES6, TK1, NDOR1, IL15RA, TNNI2, POU2AF1, WDR77, ITPKA, KCNQ1, MGAT5, LARGE1, TJP1, FOSL2, TRIM31, SMAD1, LTF, OSMR, LYN, PACS1

Column: 13059_2019_1713_MOESM2_ESM.xlsx-Eig_DN-Unnamed_29
Caption: regulatory changes that are invisible to current analytical approaches. Thus, we generated healthy and T**2**  MSigDB enrichments for gene sets with altered centrality. (XLSX 14300 kb)
Genes (188): OVOL1, LAMP3, RAB27B, IQGAP2, LMO4, SKA3, TBC1D16, CREB3L1, TST, STK17A, EZH2, MERTK, NET1, UBD, GPRC5C, REEP6, SNX33, PRR15, MET, TNNI2, RIMS3, PPARD, SMAD6, POLR2H, WWC1, ZNF215, TPST2, SPRY1, SPTBN5, GPRC5A, LYN, PHYHD1, MGAT5, GSTA1, SECTM1, NEDD4, PBLD, SEL1L3, TP53I11, RHOD, POLD4, MTR, NEDD4L, GULP1, TP53I3, SLC26A9, MSRA, OSMR, MARVELD3, GFUS, TK1, TTC7A, PIP5K1B, SLC25A37, EHD4, JUN, RBPJ, OTC, YAP1, PMEL, EPHB4, TPBG, PSTPIP2, TNFRSF10B, NFATC1, TRPM4, MPV17L, MICALL1, MICA, TCF3, MMP14, SLC9A1, LRRK1, SLC25A15, RIPK3, ESRP2, MICB, PPM1J, SP100, TRIM31, SERPINB1, SIPA1, EPN3, MPST, RAB11FIP4, TC2N, NHSL3, TSKU, OCLN, FOSL2, ITPKA, SP110, DLG3, RETSAT, VWA2, EGFR, VTN, KCNQ1, SMAGP, EPHA1, UGT1A6, LGR4, SMAD1, OSBPL3, ZNF311, TMPRSS2, KLF4, RELB, ZYX, LNX2, UBE2U, GALNT7, PLBD1, H1-0, IL15RA, TRIM5, HES6, GPC1, NR5A2, GJB1, OASL, NME2, TCIRG1, TPD52L1, SLC41A1, SMO, TMEM97, PACS1, H6PD, RAF1, ITGB6, RHOU, TM4SF1, GDF15, TLR3, PTPN14, FA2H, ITGA6, EIF2AK3, POU2AF1, IDE, SLC19A1, ZNF710, FZD5, GPT, NFKB2, RRAD, MGLL, ERBB3, PIEZO1, SMPDL3B, IRF5, KLF6, SERPINA4, ZFP36L1, ODAM, CYBA, ONECUT1, SLC16A7, RNF144B, TNFRSF10A, PROX1, SRPK1, FOXC1, MYO1C, SLC22A23, PLA2G1B, NRG4, GYS1, IL32, TGIF2, YDJC, SGK1, HMGA1, WDR77, EXOSC5, RTN4R, IL17RE, SAV1, HAMP, SHANK2, TJP1, TRAF7, MKNK1, MLEC, USP54, MYBBP1A, TCEA3

Column: 13059_2019_1713_MOESM2_ESM.xlsx-Eig_DN-Unnamed_30
Caption: regulatory changes that are invisible to current analytical approaches. Thus, we generated healthy and T**2**  MSigDB enrichments for gene sets with altered centrality. (XLSX 14300 kb)
Genes (177): ITGA6, MERTK, TRPM4, HOMER3, SGK1, SMAD1, SECTM1, LYN, TCF3, POLD4, RAF1, RHOU, NEDD4, HPD, TANC1, ZBTB7B, PTPN14, MARVELD3, LRRK1, ODAM, IRF5, KCNQ1, SPRY1, MSRA, LMO4, FBP1, SIPA1, TMEM97, RRAD, ZBTB16, GJB1, EHD4, POU2AF1, MUC1, TK1, RHOD, YAP1, TCEA3, PAQR7, UBD, NFATC1, FGFRL1, JUN, ORAI1, PRKCSH, LGR4, KLRF1, PRDM16, TNNI2, MGLL, F2RL1, SPTBN5, TP53I11, MKNK1, LAMP3, RASGRP3, OASL, RNF144B, NFKB2, SP110, CCN1, VTN, ONECUT1, TTC7A, KLF6, EPHA1, RTN4R, TMEM102, TNFRSF10A, RELB, FBXO25, ZMIZ2, SMAD6, SGSH, SMPDL3B, LARGE1, PBLD, FZD5, TCIRG1, SH2D4A, GPC1, OSBPL3, NGEF, PROX1, NDOR1, GPRC5A, MICALL1, PLBD1, OCLN, HAMP, REEP6, SMO, SLC22A9, SLC16A7, TGIF2, GALNT6, FMO5, MAPK6, SLC22A23, ITGB6, TNFRSF10B, PSMB10, SERPINA3, MICB, HLA-DMA, PYGL, HHLA2, SLC9A1, IL1R2, FA2H, RIMS3, MYO1C, SLC19A1, FOSL2, TSKU, NRG4, ZYX, SLC25A37, OTX1, HUNK, PSTPIP2, MET, KLF4, NINJ1, ESRP2, SRPK1, TARBP2, HDAC11, SAMHD1, LTF, RBM38, NOSTRIN, TRAF4, TLR3, LSR, PLA2G1B, RBPJ, SLC41A1, SERPINB1, SULT1A2, WWC1, IL17RE, RAB27B, PRR15, IQGAP2, ERBB3, YDJC, ENC1, NEDD4L, RPS6KB2, PLEK2, PDP1, GPRC5C, GYS1, PLA2G10, ZFP36L1, TRIM5, EZH2, DOK7, SMARCD2, GSTA2, NET1, TST, PPARD, NFE2L3, NR5A2, TMPRSS2, TPD52L1, RIPK3, WDR77, FOXC1, LRRN1, SKA3, SNX33, MMP14, NME2, TPST2

Column: 13059_2019_1713_MOESM2_ESM.xlsx-Eig_DN-Unnamed_31
Caption: regulatory changes that are invisible to current analytical approaches. Thus, we generated healthy and T**2**  MSigDB enrichments for gene sets with altered centrality. (XLSX 14300 kb)
Genes (164): MKNK1, RHOU, RHOD, SERPINB1, OSBPL3, PBLD, PACS1, ZBTB16, TSKU, FZD5, MYO1C, TM4SF1, LTF, FA2H, PLA2G1B, SMO, SAV1, HAMP, OVOL1, SLC25A37, H1-0, RBPJ, MYZAP, TBC1D16, NEDD4, KIF1C, RASGRP3, LSR, TRIM45, RAB11FIP4, MET, RNASE1, JUN, MYBBP1A, TLR3, FGFRL1, IDE, LMO4, MMP14, MARVELD3, TC2N, PALM3, EIF2AK3, SHANK2, WDR77, F2RL1, TNFRSF10A, EZH2, OTC, TCIRG1, OASL, YAP1, RNF144B, GPC1, OSMR, SMARCD1, LAMP3, ITPKA, ITGB6, TET3, SLC9A1, NGEF, NFATC1, DAG1, FBP1, GFUS, RTN4R, RPS6KB2, FDXR, GDF15, MGLL, PTPRH, RRAD, PRKCSH, MACC1, PPARD, NPAS2, IL1R2, RETSAT, NOSTRIN, RAF1, SEL1L3, TNFRSF10B, IQGAP2, PIEZO1, TST, LYN, SPRY1, SLC25A15, MICALL1, SKA3, TGIF2, SMAD6, SERPINA3, RIPK3, SGK1, SP100, OTX1, SECTM1, HHLA2, FOXC1, KLF6, RELB, POLD4, TRIM5, OTUD7B, IL27RA, NFKB2, SH2D4A, LRRK1, PSMB10, NR5A2, MPST, NRG4, TPD52L1, ZYX, HLA-DMA, GJB1, WWC1, TPBG, PTPN14, MTR, SLC22A23, CILK1, VTN, UBD, EPHA1, KCNQ1, LRG1, MUC1, SLC26A9, RGL4, IL17RE, TRPM4, OCLN, SRPK1, TP53I3, KLF4, TRAF4, ZNF444, LRRN1, PRDM16, SMPDL3B, DUSP16, ORAI1, TTC7A, SH2D3A, ZFHX3, TMEM97, ERBB3, SNX33, SPATA13, IRF5, KANK2, SLC16A7, NME2, SAMHD1, GPT, TK1, LGR4, FAM107B, PYGL, NET1, DUSP22

Column: 13059_2019_1713_MOESM2_ESM.xlsx-Eig_DN-Unnamed_32
Caption: regulatory changes that are invisible to current analytical approaches. Thus, we generated healthy and T**2**  MSigDB enrichments for gene sets with altered centrality. (XLSX 14300 kb)
Genes (158): LARGE1, ESRP2, SP100, TM4SF1, GPC1, HCFC1, SEMA4G, TK1, UBE2U, RIMS3, MYO1C, PMEL, OASL, GPT, TCF3, NEDD4, SMO, NPAS2, DNMBP, IQGAP2, DUSP22, NRG4, OCLN, PYGL, MET, TRAF4, GSTA3, NHSL3, SLC9A1, NEDD4L, MPST, PSTPIP2, F2RL1, NME2, HPD, SLC41A1, MICALL1, RBPJ, TMEM97, LRG1, SGSH, KLF4, TRPM4, EZH2, GSTA2, UGT1A6, RRAD, IRF5, RNF144B, RAF1, TNFRSF10A, TJP1, SAV1, SERPINA4, SEL1L3, PACS1, SRPK1, LYN, IL1R2, PAQR7, TRAF7, TARBP2, LMO4, RAB27B, YAP1, HOMER3, FZD5, SLC19A1, TPD52L1, OVOL1, SECTM1, H6PD, GALM, TST, PPARD, LGALS2, RHOD, KCNQ1, GDF15, TRIM45, PROX1, NR5A2, MOCOS, ZNF704, RTN4R, UBD, PRSS16, TMC7, SGK1, UBA7, MARVELD3, ITGA6, PBLD, GFUS, RIPK3, OTUD7B, LRRN1, RETSAT, IL15RA, ZFHX3, GATC, SLC26A9, TCIRG1, GYS1, TLR3, MYBBP1A, LSR, TCEA3, KANK2, PLA2G10, SLC35E1, PIP5K1B, NFKB2, OSMR, SMARCD2, SKA3, IL27RA, TP53I3, SH2D4A, E2F1, SMAD6, FGFRL1, KCNK15, ORAI1, NOL6, SHANK2, MCCC1, SIPA1, TPBG, RNASE1, TMPRSS2, ZYX, SLC25A37, PLA2G1B, WDR77, POLE4, GNG2, MUC1, LTF, NOSTRIN, RELB, ITPKA, TP53I11, MSRA, SNX33, JUN, SMAD1, TRIM31, NDOR1, MMP14, MICA, RBM38, TNFRSF10B, ITGB6, FMO5, ZBTB16, TPST2, OGFRL1

Column: 13059_2019_1713_MOESM2_ESM.xlsx-Eig_DN-Unnamed_33
Caption: regulatory changes that are invisible to current analytical approaches. Thus, we generated healthy and T**2**  MSigDB enrichments for gene sets with altered centrality. (XLSX 14300 kb)
Genes (150): TST, PROX1, TNFRSF10B, PYGL, CILK1, ZBTB16, IQSEC2, MGLL, TTC7A, TRPM4, ZYX, MCCC1, KLF4, SPATA13, ODAM, ONECUT1, MYO1C, GJB1, TCF3, GATC, PLA2G1B, HES6, TBC1D16, RRAD, OTUD7B, OSMR, TRAF7, WWC1, FOSL2, MUC1, PIP5K1B, DUSP4, SP110, TPD52L1, IL27RA, UBE2U, IQGAP2, SP100, HMGA1, SPRY1, MAPK6, SECTM1, SH2D3A, SAMHD1, PPARD, RNASE1, HAMP, SHANK2, NET1, SLC26A9, JUN, NEDD4L, FA2H, SGK1, GULP1, TRAF4, SLC9A1, UBA7, HLA-DMA, TGIF2, HTR3A, OCLN, KANK2, IL15RA, RBPJ, LTF, TMPRSS2, ORAI1, LRRN1, TET3, KLF6, UGT1A6, RAF1, NRG4, ZFHX3, KLRF1, IL32, PAQR7, MMP14, FGFRL1, PLA2G10, NEDD4, PDP1, NOSTRIN, MYBBP1A, GSTA1, MERTK, LGR4, GDF15, KCNQ1, GFUS, TLR3, SMAGP, SLC41A1, SLC19A1, RBM38, NPAS2, PPRC1, TC2N, SMPDL3B, ZNF444, HUNK, TK1, IRF5, EDN1, SLC25A15, MICB, TCIRG1, LRRK1, ZFP36L1, SLC25A37, PACS1, VTN, TARBP2, TPBG, LYN, ITPRID2, SH2D4A, OVOL1, SRPK1, TRIM5, TPST2, NR5A2, DUSP16, ZMIZ2, SMAD1, FZD5, ZNF704, MICALL1, RIPK3, RPS6KB2, MTR, SERPINB1, TMEM102, SMO, PRKCSH, GALM, TNNI2, PMEL, TMEM97, MICA, GPRC5A, MYZAP, LMO4, SKA3, PSMB10, RETSAT, H1-0, SMARCD2, NME2

Column: 13059_2019_1713_MOESM2_ESM.xlsx-Eig_DN-Unnamed_34
Caption: regulatory changes that are invisible to current analytical approaches. Thus, we generated healthy and T**2**  MSigDB enrichments for gene sets with altered centrality. (XLSX 14300 kb)
Genes (145): PMEL, UBE2U, PPARD, NINJ1, SMAD1, POLD4, PLEK2, REEP6, FBP1, SLC35E1, RBPJ, PLA2G1B, PTPRH, NGEF, NET1, LYN, NEDD4, SMAGP, MOCOS, YAP1, TK1, RELB, SLC26A9, SECTM1, SH2D3A, SLC9A1, HMGA1, LGR4, MTR, MPST, OVOL1, IQGAP2, ZNF710, TSKU, PSMB10, MMP14, SLC41A1, SMPDL3B, TP53I3, PSTPIP2, PRR15, SIPA1, SGK1, SPTBN5, PALM3, LAMP3, SMO, TTC7A, SAV1, SH2D4A, GSTA2, MERTK, PIP5K1B, TLR3, ITGA6, OTC, MET, MARVELD3, LRG1, TPBG, STK17A, EDN1, RAB27B, NRG4, TANC1, RAF1, PIEZO1, WDR77, TRAF4, TARBP2, GJB1, HPD, ORAI1, TMCO4, KCNQ1, KCNK15, VTN, NFKB2, NFATC1, FOXC1, TGIF2, KLF4, PRDM16, TMPRSS2, MUC1, ZMIZ2, PYGL, RAB11FIP4, GDF15, SLC25A37, PROX1, SGSH, TCIRG1, KIF1C, HLA-DMA, NEDD4L, NR5A2, OTX1, ODAM, MGLL, GFUS, SRPK1, IDE, TRAF7, ITPKA, RRAD, ZYX, IL32, PLBD1, SMARCD1, ZFP36L1, LTF, KLRF1, JUN, TST, ZFHX3, CILK1, SKA3, NFE2L3, FZD5, TCEA3, SP110, SAMHD1, TNFRSF10A, GPC1, GPT, POLD1, MACC1, EGFR, RNF144B, TMEM102, SPRY1, TRIM5, NME2, USP54, TCF3, ZBTB16, WWC1, RASEF, IRF5, UBD, DUSP22, SERPINA3, SEMA4G, SMAD6

Column: 13059_2019_1713_MOESM2_ESM.xlsx-Eig_DN-Unnamed_35
Caption: regulatory changes that are invisible to current analytical approaches. Thus, we generated healthy and T**2**  MSigDB enrichments for gene sets with altered centrality. (XLSX 14300 kb)
Genes (144): OVOL1, POU2AF1, TJP1, SIPA1, IL32, H1-0, MERTK, SEMA4G, SLC19A1, OTUD7B, SMO, JUN, HMGA1, YAP1, SLC16A7, KIF1C, MTR, SMAD6, HHLA2, PPARD, PPM1J, TNFRSF10B, TSKU, PSMB10, VWA2, MICALL1, GPR160, NGEF, UBE2U, MET, NME2, PLEK2, SMAD1, MYBBP1A, ZBTB16, SLC41A1, MMP14, IRF5, PLA2G1B, GDF15, PLA2G10, SLC9A1, PAQR7, ZBTB7B, MSRA, TRIM31, TRIM5, TRABD, RHOD, RELB, WDR77, EGFR, TST, ITPRID2, ZFHX3, SMPDL3B, PYGL, TANC1, OASL, PACS1, NFE2L3, OCLN, PRR15, GPT, PMEL, MLEC, MGLL, SPATA13, IL15RA, SMARCD2, FGFRL1, ITGA6, PTPN14, PSTPIP2, RAB27B, IQSEC2, TRAF7, MARVELD3, MAPK6, TM4SF1, RAF1, RETSAT, GPRC5C, SGK1, KCNQ1, TCF3, TMEM97, TPD52L1, PLBD1, SLC25A15, LTF, ZNF710, LARGE1, ITPKA, MKNK1, SPRY1, MICA, NFKB2, TARBP2, ERBB3, PBLD, SLC25A37, TC2N, LYN, POLD4, METRNL, OTC, TK1, TRAF4, SERPINA4, TP53I11, PTPRH, SPTBN5, MUC1, SRPK1, DUSP4, NEDD4, RBPJ, SNX33, ZFP36L1, TLR3, SAMHD1, ONECUT1, UGT1A6, LSR, KLF4, TCEA3, NET1, TCIRG1, MICB, WWC1, LGR4, SERPINA3, RIPK3, TMPRSS2, PROX1, RASEF, MPST, IL27RA, RASGRP3, NR5A2, SP100, GFUS, IDE

Column: 13059_2019_1713_MOESM2_ESM.xlsx-Eig_DN-Unnamed_36
Caption: regulatory changes that are invisible to current analytical approaches. Thus, we generated healthy and T**2**  MSigDB enrichments for gene sets with altered centrality. (XLSX 14300 kb)
Genes (134): WWC1, MAPK6, RBM38, ZMIZ2, FZD5, MGLL, RIPK3, METRNL, SERPINB1, LTF, OGFRL1, MARVELD3, SLC25A15, RAF1, NME2, GFUS, MTR, SMO, TRIM45, TANC1, RAB27B, SLC25A37, LRRK1, USP54, TPD52L1, ITPRID2, RHOD, SGK1, PYGL, MET, TNNI2, IRF5, TBC1D16, UBD, MCCC1, ODAM, TRPM4, MUC1, RELB, PIP5K1B, MMP14, LGR4, SRPK1, TST, TPBG, NFATC1, TCF3, KANK2, OTX1, TP53I3, NEDD4, ZNF598, LYN, ZFP36L1, PDP1, EZH2, NRG4, MERTK, TGIF2, TARBP2, ZNF444, KLF4, TM4SF1, TNFRSF10A, SHANK2, SGSH, PSTPIP2, PPRC1, TCIRG1, LRG1, EHD4, OASL, H1-0, TRIM31, RHOU, GNG2, PSMB10, TRABD, NFKB2, RASEF, SP110, PLA2G1B, JUN, TP53I11, GPRC5A, EDN1, RBPMS2, PLA2G10, HMGA1, PRSS16, RGL4, MICA, OSBPL3, YAP1, RTN4R, PPARD, ITPKA, SLC9A1, RAB11FIP4, PAQR7, LARGE1, KCNQ1, SMPDL3B, SMAD6, TLR3, TTC7A, SPRY1, H6PD, TK1, ZYX, HPD, IQGAP2, SLC19A1, STK17A, PROX1, TJP1, TMPRSS2, ZBTB16, NEDD4L, RBPJ, RPS6KB2, SMARCD1, REEP6, ZFHX3, ORAI1, MYBBP1A, SP100, SPTBN5, PTPN14, ITGA6, WDR77, MSRA, TPST2, TNFRSF10B

Column: 13059_2019_1713_MOESM2_ESM.xlsx-Eig_DN-Unnamed_37
Caption: regulatory changes that are invisible to current analytical approaches. Thus, we generated healthy and T**2**  MSigDB enrichments for gene sets with altered centrality. (XLSX 14300 kb)
Genes (124): PIEZO1, TRAF4, JUN, MET, SLC22A23, TC2N, TRPM4, KIF1C, PMEL, LRRK1, MICA, HCFC1, ZNF704, PLA2G10, SMAD6, RHOU, IDE, SPRY1, WDR77, REEP6, SEMA4G, OSMR, TRIM5, METRNL, GALNT7, TPST2, LRRN1, SRPK1, RIMS3, NINJ1, SLC25A37, SGK1, ITPRID2, PROX1, TTC7A, SP110, TBC1D16, ZFP36L1, RELB, MGLL, OVOL1, MYBBP1A, VTN, NPAS2, RIPK3, RAB27B, TP53I11, MYO1C, MICB, NEDD4, ZYX, TMPRSS2, TCEA3, RAF1, GPRC5C, MLEC, POLD4, SAMHD1, PLA2G1B, MOCOS, HPD, MICALL1, ORAI1, SAV1, MMP14, STK17A, TNFRSF10B, TARBP2, ZFHX3, LTF, F2RL1, PPARD, RHOD, SLC16A7, LAMP3, SMARCD2, TMEM102, RASGRP3, RAB11FIP4, TMC7, TCIRG1, TMEM97, TCF3, TST, NR5A2, SMARCD1, SPTBN5, MERTK, LMO4, EIF2AK3, MUC1, NEDD4L, SMO, LYN, WWC1, TSKU, RTN4R, OTC, TPD52L1, PSMB10, EGFR, KLF4, SHANK2, UGT1A6, TLR3, LGR4, MTR, SMAD1, YAP1, NDOR1, ZNF598, SLC9A1, OGFRL1, SECTM1, TK1, UBA7, RBPJ, ITGA6, RPS6KB2, RETSAT, HDAC11, KLF6, POLD1, KCNQ1

Column: 13059_2019_1713_MOESM2_ESM.xlsx-Eig_DN-Unnamed_38
Caption: regulatory changes that are invisible to current analytical approaches. Thus, we generated healthy and T**2**  MSigDB enrichments for gene sets with altered centrality. (XLSX 14300 kb)
Genes (119): PIEZO1, MICB, ZFP36L1, PDP1, SLC19A1, EPHA1, ZNF710, PAQR7, SMO, ZNF704, RAF1, SMPDL3B, RNASE1, ITPRID2, ORAI1, ZBTB16, PRSS16, GJB1, RBM38, RNF144B, POLR2H, NET1, LARGE1, WDR77, ZMIZ2, TCIRG1, MMP14, NFATC1, MKNK1, WWC1, ONECUT1, RBPJ, TARBP2, MERTK, OTX1, SRPK1, KANK2, LRG1, TBC1D16, TTC7A, YAP1, HLA-DMA, PLBD1, SGK1, OGFRL1, NR5A2, RGL4, SEMA4G, NEDD4L, EIF2AK3, TRIM31, NRG4, SMAD6, TRAF7, MPV17L, TGIF2, POLD4, NFE2L3, SLC9A1, MARVELD3, SULT1A2, VWA2, SHANK2, SMAGP, LRRK1, LYN, LTF, RAB27B, RELB, TLR3, MET, JUN, RHOU, RIPK3, MYZAP, TMEM102, TK1, MICA, ZFHX3, SLC22A9, KCNQ1, PLEK2, TRPM4, PLA2G1B, RASEF, UBD, RIMS3, SMAD1, KLF6, OSBPL3, OTUD7B, SERPINB1, SPATA13, UBE2U, SECTM1, TPBG, FZD5, METRNL, SP100, NME2, TPST2, TNFRSF10A, NGEF, UBA7, GPRIN2, PIP5K1B, RRAD, VTN, RTN4R, RHOD, PROX1, TRIM5, HTR3A, ITPKA, KLF4, TCF3, TM4SF1, SAV1, ZYX

Column: 13059_2019_1713_MOESM2_ESM.xlsx-Eig_DN-Unnamed_39
Caption: regulatory changes that are invisible to current analytical approaches. Thus, we generated healthy and T**2**  MSigDB enrichments for gene sets with altered centrality. (XLSX 14300 kb)
Genes (112): VTN, ERBB3, PAQR7, NFE2L3, TPBG, KLF6, SEMA4G, YDJC, YAP1, RHOU, RPS6KB2, MUC1, LGR4, ZBTB7B, MPV17L, SMAD1, LTF, SEL1L3, TLR3, SH2D4A, MET, ZBTB16, PPARD, SLC19A1, VWA2, TGIF2, KCNQ1, SP100, PTPN14, ZYX, IDE, NR5A2, RIMS3, OCLN, RBPJ, SMAGP, SLC25A15, SLC9A1, TP53I3, UBD, RIPK3, GDF15, PLA2G10, SPTBN5, PDP1, POLE4, PLEKHN1, ONECUT1, SULT1A2, MOCOS, RASEF, LRRN1, HMGA1, MSRA, NME2, RBPMS2, KANK2, PLEK2, SH2D3A, TCIRG1, RELB, KLF4, RAB11FIP4, UGT1A6, ZNF704, MPST, STK17A, OSMR, MICA, POU2AF1, TC2N, PLA2G1B, SMAD6, SLC22A9, NET1, SNX33, TNFRSF10A, TK1, POLR2H, NFKB2, SAMHD1, SPRY1, GPT, RTN4R, MICB, TRPM4, TNFRSF10B, LAMP3, RHOD, RNF144B, MCCC1, WWC1, POLD4, TRIM5, LYN, PMEL, SP110, USP54, SGK1, PIEZO1, ZNF710, TMEM102, PACS1, OTC, SERPINA3, JUN, GSTA1, ZMIZ2, SGSH, LMO4, MMP14, SMO
